Gene lists read by software from the paper's tables and supplementary files (Rummagene). Names were converted to human gene symbols, whatever the organism studied; row order is not kept.

Genes (138): AMFR, BARD1, BFAR, BIRC2, BIRC3, BIRC7, BRAP, BRCA1, CBL, CBLB, CBLL1, CCNB1IP1, CGRRF1, CHFR, CNBP, CNOT4, DTX2, DTX3, DTX4, DZIP3, HLTF, LONRF3, MAP3K1, MDM2, MDM4, MEX3C, MEX3D, MGRN1, MID1, MID2, MKRN1, MKRN2, MKRN3, MNAT1, MYCBP2, MYLIP, NFX1, PCGF1, PCGF2, PCGF3, PDZRN3, PDZRN4, PEX10, PJA1, PJA2, PML, RAD18, RAG1, RBBP6, RBCK1, RBX1, RC3H2, RCHY1, RFWD3, RING1, RNF10, RNF103, RNF11, RNF111, RNF113A, RNF121, RNF122, RNF123, RNF125, RNF126, RNF128, RNF13, RNF130, RNF138, RNF139, RNF14, RNF141, RNF144A, RNF146, RNF167, RNF170, RNF19A, RNF19B, RNF2, RNF208, RNF216, RNF24, RNF25, RNF31, RNF32, RNF34, RNF38, RNF39, RNF4, RNF40, RNF41, RNF43, RNF44, RNF5, RNF6, RNF7, RNF8, SIAH1, SIAH2, TOPORS, TRAF2, TRAF3, TRAF4, TRAF5, TRAF6, TRAIP, TRIM13, TRIM17, TRIM2, TRIM21, TRIM22, TRIM23, TRIM24, TRIM25, TRIM26, TRIM27, TRIM28, TRIM3, TRIM32, TRIM33, TRIM36, TRIM37, TRIM38, TRIM44, TRIM45, TRIM46, TRIM5, TRIM52, TRIM62, TRIM68, TRIM8, TRIM9, TTC3, UBOX5, UNKL, VPS11, VPS41, VPS8
Column: Table1.XLSX-Sheet1-Gene_list
Caption: Click here for additional data file

Paper: PMC8864229
